Paper: PMC9492672 (part 18 of 35)
Gene lists read by software from the paper's tables and supplementary files (Rummagene). Names were converted to human gene symbols, whatever the organism studied; row order is not kept.

Column: 41467_2022_33140_MOESM5_ESM.xlsx-322320_3_data_set_6842449_rh6lh-AST_PG_m8
Caption: segregation, we identified pathways that are differentially weighted in each microglia subtype using gene module**2**  Supplementary Data 2
Genes (612): ABCA6, ABCB4, ABCC1, ABCC10, ABCC8, ABCC9, ABHD12, ABHD17C, ABL2, ACAP2, ACBD4, ACSBG2, ACTN1, ADAMTS9, ADAMTSL1, ADAP1, ADRA1D, AEN, AHNAK, AIG1, AK7, AK8, ALK, ALPK1, ANAPC2, ANGPT2, ANKH, ANKRD24, ANXA3, AOPEP, APCDD1, ARHGAP20, ARHGAP24, ARHGAP27, ARHGAP6, ARHGEF17, ARHGEF28, ARHGEF3, ARMC2, ARMC3, ARRDC4, ARSB, ASXL3, ATG14, ATP10B, ATP2B4, ATP6V1C1, AVP, AZIN1, B3GLCT, BACE2, BCLAF3, BMP2K, BMP4, BMPER, BNC2, BSND, BTC, C1QL1, C1orf141, C1orf54, C1orf87, C2, C2CD2, C2CD3, C6orf58, C8orf34, C9orf50, CABCOCO1, CACNA2D3, CAPN2, CAPRIN2, CARD11, CARNS1, CASQ2, CATIP, CATSPER2, CATSPERD, CATSPERE, CAV1, CBLB, CC2D2A, CCDC126, CCDC146, CCDC148, CCDC170, CCDC30, CCDC40, CCDC9B, CCNB2, CD109, CD300C, CD38, CD44, CD58, CDC25C, CDCA7L, CDH13, CDK5RAP2, CEP112, CEP63, CFAP221, CFAP251, CFAP299, CFAP44, CFAP52, CFAP54, CFAP69, CFAP77, CFTR, CHAD, CIT, CKMT2, CLIC5, CLSTN2, CLVS2, CMTM4, CMYA5, CNMD, CNTN3, COL25A1, COL4A1, COL4A2, COL4A5, COLQ, CP, CPAMD8, CPEB2, CPSF2, CRB1, CRISPLD1, CROCC, CRYBG1, CSGALNACT2, CSPG4, CSPP1, CTDSPL, CTSC, CYGB, DAAM2, DACH2, DCBLD1, DCDC1, DCLK2, DCN, DCP1B, DDX60, DEUP1, DGKK, DGKZ, DHX57, DMTN, DNAAF4, DNAH11, DNAH7, DNAH9, DNAI4, DNAI7, DNALI1, DPY19L3, DSCAM, DSP, DTHD1, DYNC1I1, DYRK3, DYSF, DZIP1L, EBF1, ECT2L, EEIG2, EFCAB7, EFHB, EFHC2, EHD4, EIF4EBP1, ENO4, EPB41, EPCIP, EPHA5, EPHA7, EPOR, EYA1, EYA4, FAM169A, FAM221A, FAM227A, FAT1, FAT4, FBLN1, FBN1, FBXO2, FBXO32, FBXO41, FBXO42, FEZ1, FGF7, FHAD1, FHL1, FHL5, FIG4, FKBP5, FLI1, FLNA, FLNC, FLT1, FN1, FOXJ1, FOXJ3, FRMD3, FRMD5, FRMPD2, FRMPD3, FRMPD4, FYB2, GAB2, GALNT1, GALNT15, GDAP1L1, GDF7, GFAP, GFPT2, GFRA2, GK5, GKN2, GLIPR2, GLIS1, GLT8D2, GNA11, GNA13, GNB3, GNPTAB, GOLPH3L, GORAB, GPRC5C, GRAMD2A, GRIA3, GRIK2, GRIK3, GRIN3A, GRK5, GRPR, GTSE1, GULP1, HDAC5, HECTD2, HEYL, HNF4G, HOMER2, HPS3, HRH2, HS3ST3A1, HS3ST4, HS6ST1, HS6ST3, HSD17B2, HYDIN, IFIT3, IFT56, IFT81, IGF2, IGF2R, IGFBP5, IGSF1, IL21R, IL2RA, IL6ST, IPCEF1, IQCB1, IQGAP1, IRAK4, IRF8, IRS2, ISM1, ITGA2, ITGA6, ITGA8, ITGB4, ITIH5, JAZF1, KATNAL2, KCNIP2, KCNN1, KCNN3, KCNQ4, KDR, KIAA0930, KIAA1671, KIAA2012, KIF24, KIF27, KIRREL1, KIT, KLKB1, LAMB3, LATS2, LCA5, LCAT, LIG1, LLGL1, LONRF2, LONRF3, LPAR3, LPCAT1, LRCH2, LRGUK, LRP2, LRRC1, LRRC8A, LRRIQ1, LRRK1, LRRK2, LRRTM4, LSM10, LSMEM2, LTBP4, MAGIX, MAMDC2, MAN1C1, MAP3K8, MARVELD2, MASP1, MATN4, MBOAT1, MCF2L2, MCPH1, MFAP5, MFHAS1, MICAL2, MINDY4, MLF1, MLXIP, MMRN1, MOB3B, MORC4, MOSPD1, MR1, MRPL48, MYH9, MYLK, MYO18A, MYO1E, MYO3A, MYOC, MYOM2, NCAN, NDE1, NDP, NDRG4, NEB, NEK10, NEK11, NELL1, NEURL1B, NINL, NKX6-1, NLK, NME5, NMNAT2, NMNAT3, NMT1, NOP14, NOX4, NPC1, NPR2, NPR3, NREP, NRXN3, NTAN1, NUP188, NWD2, OAS3, ODAD4, OGN, OLFML3, OLIG1, OR2B2, OSBPL1A, OSBPL3, OSGIN2, PALD1, PALMD, PALS1, PAPSS2, PARP12, PAX2, PCNX4, PDPN, PHACTR1, PHTF1, PI15, PIK3C2G, PIK3CB, PIWIL1, PKP2, PKP4, PLA2G7, PLA2R1, PLAAT5, PLCD3, PLEKHA5, PLEKHG4B, PLEKHG5, PLGRKT, PLPP4, PLPPR1, PLS1, PLXNC1, PMCH, PNPLA1, PODXL, POLR3G, PON3, PPFIA4, PPFIBP1, PPIL6, PPP1R11, PRELID2, PRKAG2, PRR5L, PRRX2, PRUNE2, PTPRC, PXN, PXYLP1, PYHIN1, PZP, RAB23, RAB27A, RAB4A, RAB7B, RANBP3, RAPGEF2, RARS1, RASGEF1A, RASGRP1, RASL12, RASSF2, RASSF3, RBMS3, RBPJL, RBPMS, RCAN2, RELN, RETREG1, RGS16, RGS22, RGS9, RIPK2, RIPK3, RIPOR3, RNF19A, RNF24, RPGR, RPGRIP1L, RPS6KL1, RRAGD, RSPO1, RUNX1, RYR3, SAMD11, SAMD13, SAMHD1, SARM1, SAXO2, SAXO6, SCUBE2, SDK1, SEC24D, SEMA3A, SEMA3B, SEMA3C, SEMA3D, SEMA5A, SEMA6C, SERINC3, SERPINB9, SGTB, SH3KBP1, SHISA9, SIAH3, SIPA1L1, SLC16A10, SLC16A2, SLC22A4, SLC22A5, SLC30A10, SLC35F2, SLC35G1, SLC39A14, SLC44A3, SLC47A2, SLC4A5, SLC6A13, SLC6A15, SLC9A6, SLC9A9, SLPI, SMOC2, SMTN, SNED1, SNX29, SORBS3, SORCS3, SPAG16, SPATA32, SPEF2, SPHKAP, SPMIP3, SPTLC2, SPTLC3, SRPX, SSBP4, ST3GAL1, ST6GAL2, STAC2, STAM, STAT3, STIM1, STK33, STK4, STOX1, STRA6, STRA8, STRIP2, SUCO, SUSD4, SYNDIG1, SYNE2, SYNPO2, SYNPR, SYT9, TAFA1, TANGO2, TBC1D16, TBC1D9, TCAIM, TEAD2, TEKT1, TEX9, TFAP2C, TFPI, TGFBR2, THSD4, TK1, TLR4, TMC6, TMEM117, TMEM132E, TMEM14A, TMEM150C, TMEM178A, TMEM232, TMEM44, TMEM65, TMEM68, TMPRSS5, TMPRSS7, TNC, TNS1, TOM1L1, TPM1, TPST1, TRABD2B, TRPC7, TSHZ2, TSNAXIP1, TSPAN11, TSPAN2, TSPAN6, TSPAN8, TTC16, TTC27, TTC29, TTC7A, TTLL9, TULP1, TXNIP, UACA, UBE2QL1, UBTD2, UGGT2, UNC13C, USP6NL, VCAN, VCL, VPS26A, VSTM4, VWA3A, VWA5B1, WARS2, WDFY4, WDR35, WDR91, WDR93, WFS1, WNK2, XKR5, ZBTB46, ZC3H7A, ZDHHC2, ZDHHC3, ZFYVE19, ZHX2, ZNF214, ZNF217, ZNF385B, ZNF436, ZNF593, ZNF609, ZNF618, ZNF786, ZPBP2

Column: 41467_2022_33140_MOESM5_ESM.xlsx-322320_3_data_set_6842449_rh6lh-AST_PG_m9
Caption: segregation, we identified pathways that are differentially weighted in each microglia subtype using gene module**2**  Supplementary Data 2
Genes (461): ACHE, ACTR10, ADAM23, ADGRL2, ADIRF, ADRA1B, AGAP2, AIMP1, AKAP12, ANAPC11, ANXA2, AP1S2, AP2A1, APOD, APOLD1, AQP1, ARF5, ARID4A, ARPC2, ARPC3, ARPP19, ATF4, ATL1, ATP5F1B, ATP5F1C, ATP5F1D, ATP5IF1, ATP5MC1, ATP5PB, ATP6AP1, ATP6V1F, AURKAIP1, BAG1, BASP1, BCL11A, BEX3, BEX5, BLVRB, BNIP3, BOLA3, BRI3, C1QL3, C2orf80, C8orf88, CACNG2, CADPS2, CALCA, CALM2, CALY, CAMK2N1, CAMP, CAPNS1, CAPZB, CBLN4, CCDC85B, CCKBR, CCSAP, CD63, CD74, CD99L2, CDC14B, CDC37L1, CDKN2A, CDKN2D, CDO1, CELF3, CELF4, CEP15, CFAP36, CHD3, CHMP2A, CHMP4B, CHRNA2, CIAO2B, CIRBP, CISD1, CLNS1A, CLTA, CMIP, COBL, COL4A6, CORO1A, CORT, COX5B, COX7A1, COX7A2, COX7A2L, COX7B, COX8A, CPLX1, CPNE4, CPNE5, CPNE7, CREBL2, CREG2, CRYM, CSNK2B, CTNNAL1, CTNNB1, CXXC4, CXXC5, CYBA, CYSTM1, DDX24, DDX42, DGCR2, DIRAS2, DKK3, DLX1, DMXL2, DNAJA2, DOCK11, DPF1, DPYSL4, DRAP1, DSTN, DUSP1, EBP, EEF2, EFHC1, EGR4, EIF1, EIF1B, EIF2AK4, EIF3K, EML4, ENC1, ENDOG, ENPP4, EPB41L4B, EPHX4, ESRRA, ETFB, FABP3, FAM131A, FAM133A, FAM20C, FAU, FBLL1, FGF13, FIS1, FKBP2, FNDC5, FRG1, FTL, GABRA4, GADD45GIP1, GAP43, GATA3, GBP1, GET1, GNAS, GPD1L, GPR107, GPR22, GPR83, GRIA2, GRIN1, GRPEL1, GSG1L, GSTA4, GTF2H5, GUCY1B1, GUK1, HBB, HBM, HDAC9, HDGFL3, HIKESHI, HOOK3, HPGD, HPRT1, HRAS, HRH3, HSD17B1, HSP90AA1, HTR1B, IDH3B, IFI27L2, IFT22, IFT74, IGFBP4, IGFBP6, INA, IQCH, IRGQ, KCNF1, KCNG2, KCNK3, KIF3A, KLF10, KLHL2, KRT17, KTN1, LCMT1, LGALS1, LGI2, LMO4, LNPK, LRFN5, LRRC49, LRRC8B, LRRN1, LSM5, LUZP1, LYSMD2, LZTS1, MAOB, MAP2, MAP3K20, MAP7D1, MAP9, MCTS1, MDH2, MED27, METTL9, MGST3, MMD, MOAP1, MRI1, MRPL42, MRPL51, MRPS21, MT3, MTA3, MTCH1, MTPN, MYL12B, MYO1B, MZT1, NAP1L4, NAPG, NCALD, NDUFA12, NDUFA13, NDUFA3, NDUFA8, NDUFB11, NDUFB2, NDUFB5, NDUFB7, NDUFB9, NDUFS3, NDUFS5, NDUFS6, NDUFS8, NECTIN1, NEFH, NEFL, NEFM, NEUROD6, NEXMIF, NEXN, NGRN, NICOL1, NME1-NME2, NMT2, NPC2, NPTXR, NPY, NRGN, NRN1, NSG2, NTMT1, NUDC, NUDT14, OLFM1, OPN3, OSTN, OTOS, P4HTM, PARD6A, PATJ, PCLO, PCP4, PCSK1, PCSK1N, PDLIM7, PFDN2, PGBDF, PGM1, PGP, PHF23, PIBF1, PIGS, PJA2, PLPPR4, PLPPR5, POLE4, POP7, PPA1, PPP2R1A, PRDX2, PREP, PRICKLE1, PRKAR2B, PRKCB, PRKCG, PSIP1, PSMA1, PSMA4, PSMA7, PSMB1, PSMB10, PSMB5, PSMB6, PSMD3, PSMD4, PSMD7, PSMD8, PTGIR, PTK2B, PTPN3, PURA, PVALB, PXDNL, PYURF, RAB2A, RAB5IF, RABAC1, RANBP17, RASL11A, RBBP7, RDH5, RDX, REX1BD, RGN, RGS3, RGS5, RGS8, RIMKLA, RNF128, RNMT, ROMO1, RPL10A, RPL11, RPL18A, RPL23, RPL27, RPL28, RPL35, RPL35A, RPL36AL, RPL38, RPL8, RPL9, RPLP0, RPLP1, RPLP2, RPS11, RPS13, RPS15, RPS16, RPS18, RPS23, RPS25, RPS28, RPS3, RPS5, RSPH1, RTN4, RTN4RL2, RTRAF, RWDD1, S100A10, S100A12, S100A13, S100A6, S100A8, S100A9, SAC3D1, SATB2, SCAND1, SCG2, SCG5, SCN2A, SEC61G, SEC62, SERF2, SETD6, SGPP2, SH2D5, SHD, SHOX2, SIPA1L2, SLC17A6, SLC25A22, SLC25A4, SLC30A6, SLC39A10, SLC4A10, SLC60A1, SMARCA1, SMU1, SMYD2, SNCG, SNRPD1, SOD1, SOX9, SP9, SPAG7, SPP1, SRCIN1, SRP14, SST, STMN2, STRAP, STX3, SV2C, SYF2, SYN1, SYNM, TAF7, TAGLN3, TALDO1, TAMALIN, TCEAL2, TCF25, TESPA1, THTPA, TIMP1, TIMP2, TIPRL, TMEM147, TMEM160, TMEM258, TMEM70, TOMM20, TPM3, TSPYL4, TTC9B, TUBA8, TUBB2A, TUBB4B, TUSC3, TXN, UBB, UBE2S, UQCRB, UQCRC1, UQCRQ, VAT1L, VDAC3, VIP, VPS16, VSIG8, VSNL1, VSTM2L, WASF1, WDR1, WIPF3, XXYLT1, YJEFN3, YWHAH, YWHAQ, ZBTB7B, ZC2HC1A, ZC3H14, ZIC1, ZNF32, ZNF483

Column: 41467_2022_33140_MOESM5_ESM.xlsx-322320_3_data_set_6842449_rh6lh-AST_PG_m10
Caption: segregation, we identified pathways that are differentially weighted in each microglia subtype using gene module**2**  Supplementary Data 2
Genes (377): AARS1, ABHD8, ABRACL, ACSL4, ACTR2, AFTPH, AGAP3, AGL, AKAP11, ALOX15, AMPH, ANKRD29, ANKRD46, AP2B1, AP3M2, APBB1, APLP2, APP, APPL1, AQP3, ARHGDIA, ARHGEF9, ARL6IP5, ARL8B, ASB8, ATG101, ATP1A1, ATP1B1, ATP2A2, ATP2B1, ATP2B3, ATP6AP2, ATP6V1A, ATP6V1B2, B4GALT6, BACH1, BAG5, BAIAP2, BHLHE22, BHLHE40, BSCL2, BTBD3, BTBD8, BZW1, BZW2, C1D, C5orf24, CA11, CAB39L, CABP1, CACNB3, CAMK1, CAMK2A, CAMK2B, CAMK2D, CAMKK1, CAP2, CAVIN3, CBX6, CCDC82, CCDC9, CDC42EP5, CDK16, CDK5, CDKL5, CDS1, CELSR2, CEMIP2, CENPV, CHMP1A, CHN1, CKAP4, CLIP3, CLSTN1, CLSTN3, CLTC, CNNM1, CNRIP1, COPS7A, COPS8, CPLX2, CRMP1, CTSA, CTSB, CXADR, CYB561, DAAM1, DCK, DKK1, DLG3, DNAJC16, DNAL4, DPYSL2, DUSP5, DUSP8, DYNC1H1, EEF1A2, EFHD2, EFR3A, EGR1, EGR2, EGR3, EIF3A, ELOVL4, EML2, EMX1, ENO2, ENSA, ENTPD4, EPHB6, ERRFI1, ETS2, EXTL2, FAIM2, FAM219A, FAM3C, FAM50A, FBXL15, FBXW7, FEM1B, FOS, FOSB, FREY1, FSCN1, GABRA1, GABRD, GABRG2, GAD1, GASK1B, GDAP1, GDI1, GGNBP2, GLRB, GNAZ, GNB1, GOT1, GPBP1, GPRASP1, GPRASP3, GRINA, GRK2, H2AZ1, HAPLN4, HAPSTR1, HECA, HIPK1, HIVEP2, HLF, HSPA12A, HSPH1, HTATSF1, HTR2A, ID1, IGSF8, IPO5, IQSEC1, IQSEC3, JADE2, KAT14, KCNA2, KCNC1, KCNC2, KCNC3, KCNC4, KCNK12, KHSRP, KIAA0408, KIF21A, KIF5C, KIFAP3, KLC1, KLHL23, KLHL8, L1CAM, LAMP5, LANCL1, LHX6, LIN7C, LINGO1, LMO1, LMTK2, LONP1, LURAP1L, LYSMD4, LZTS3, MAF, MAGED1, MAL2, MANEA, MAP1A, MAP1B, MAP2K1, MAP2K4, MAP7D2, MAST3, MATK, MEF2A, MEF2C, MET, METTL26, MEX3B, MFN2, MIDN, MRPL37, MTMR6, MXD1, MYCBP2, MYT1L, NAA38, NAPA, NCDN, NDFIP2, NECAB3, NELL2, NGEF, NPTX1, NR1D2, NR2F1, NR4A2, NR4A3, NRIP1, NRIP3, NRXN2, NSF, NT5M, NUAK1, NUCKS1, NUCLEOLIN, NXPH3, OAT, OCIAD1, OCIAD2, OPRL1, OTUB1, PACSIN1, PAFAH1B2, PAK1, PDP1, PDYN, PEG3, PER1, PHF24, PHYHIP, PIANP, PIP4K2B, PKIG, PLEKHJ1, PLK2, PNKD, POFUT4, POPDC3, PPP1R9B, PPP2R5D, PPP3CB, PPT1, PRDM2, PRDM8, PRKACB, PRKAR1A, PRKCZ, PRPF19, PRRT2, PSMB2, PSTPIP1, PTP4A1, PTP4A2, PTPRN, PURG, RAB14, RAB15, RAB6A, RALBP1, RAPGEFL1, RASGRF1, REEP2, RETREG2, RGMB, RGS4, RND1, RNF11, RNF145, RNF44, RNF6, RPH3A, RTN2, RTN4R, RUNDC3A, SACS, SATB1, SBK1, SCAMP5, SCN1A, SCN2B, SCRT1, SEC23A, SEMA6B, SEMA7A, SERINC1, SF3B4, SFXN3, SLC12A5, SLC22A17, SLC25A3, SLC25A46, SLC32A1, SLC36A1, SLC6A17, SLITRK4, SLU7, SMAP2, SMIM43, SNAP25, SNAP91, SNX10, SSBP3, SSX2IP, STAMBPL1, STARD10, STAU1, STEAP2, STXBP1, SUCLA2, SUGP2, SV2A, SYNJ1, SYNPO, SYP, SYT1, SYT11, SYT13, SYT4, SYT5, TAF6, TAFA2, TBC1D7, TBR1, TCEAL5, THOC3, THY1, TIAL1, TM9SF3, TMEM130, TMEM151B, TMEM25, TMEM59L, TMIGD2, TPD52L1, TSEN34, TSPAN13, TTC3, TUBA4A, TUBB, TUBB4A, TXN2, UBA1, UBALD1, UBE2Q1, UBTF, USF2, USP11, USP33, USP7, VIPR1, WDR47, WDR82, WSB2, XK, YPEL5, YWHAB, YWHAG, ZBTB38, ZBTB7A, ZFAND5, ZMIZ2, ZMYND11, ZNF358, ZNF365

Column: 41467_2022_33140_MOESM5_ESM.xlsx-322320_3_data_set_6842449_rh6lh-AST_PG_m11
Caption: segregation, we identified pathways that are differentially weighted in each microglia subtype using gene module**2**  Supplementary Data 2
Genes (308): ABCB9, ABCC5, ACSL1, ACVR1C, ADAMTS1, ADAMTS10, ADD2, ADIPOR2, AFF3, AIF1L, AKAP6, AKR1C2, AKR1C3, ANK2, ANO1, ANO10, AOX1, ARHGAP10, ARHGAP18, ARHGAP28, ART3, ATP8A2, AXIN2, BAHCC1, BARHL2, BEND7, BSN, BTN1A1, C10orf143, C12orf75, C14orf132, CA8, CACNA1B, CACNG4, CACNG8, CALD1, CAMKK2, CAPN5, CARNMT1, CASP4, CASZ1, CBLN1, CCDC149, CCDC3, CD27, CDH4, CEMIP, CENPP, CEP128, CEP76, CERS6, CHST9, CHSY3, CIRSR, CLEC2B, CLMN, CNTN4, COA1, COL11A2, COL22A1, COL23A1, COL5A2, COL9A3, CPNE2, CPSF4L, CRTAM, CSMD1, CSMD2, CSTL1, CTNNA3, CYBRD1, CYP39A1, DAB2, DAO, DAPK2, DCLK1, DEFB1, DGKI, DHRS3, DIRAS3, DIXDC1, DLGAP1, DOP1B, DPYD, DPYSL3, DTX4, DUSP15, EBPL, ECM2, EEF1AKMT1, EN2, ESRRG, FAM184B, FBLN7, FGD1, FGF1, FILIP1, FRRS1L, FRZB, FSD1L, FSTL4, FZD3, GABBR1, GABPB2, GABRA6, GABRE, GALNT17, GALNTL6, GAS7, GHR, GLDN, GLI2, GPD1, GPR39, GREB1L, GRIA1, GRIA4, GRID2, GRK6, GSDME, GUCY1A1, HNMT, HPCAL1, HSF5, ICMT, IL17D, IL17RD, IL36R, INHBC, IRX5, JAKMIP3, JPH2, KANSL1L, KAZN, KCNG1, KCNH5, KCNIP3, KCNJ3, KCNK9, KCNMB4, KCNN2, KCNT1, KIAA1217, KIAA1549L, KLHDC8A, L3MBTL4, LAMA2, LGI4, LHX1, LPAR1, LPIN2, LRCH1, LRP12, LRRC17, MACC1, MAGI3, MAP7, MAPRE2, MEDAG, MEIS3, MINDY2, MKX, MTMR4, MTSS1, NABP1, NAV3, NET1, NEUROD1, NHS, NID1, NKX2-2, NNAT, NOS1AP, NPC1L1, NTF3, NUP214, OLFM3, OPCML, OSBPL6, OTUD7A, PAG1, PALLD, PAPLN, PAX3, PBX3, PCDH15, PCDHAC2, PCP2, PCSK6, PCYT1A, PDGFC, PDGFD, PDGFRL, PDK1, PDZD2, PGAM2, PHEX, PIEZO1, PIK3C2B, PKIA, PKP1, PLEKHM3, PLS3, PLXNA2, PLXNA4, POLN, POLQ, POU2AF3, PPM1H, PPP1R17, PRAG1, PRKAR1B, PRKG1, PRKX, PRLR, PROX1, PTPRE, PTPRU, PXDC1, RAB11FIP4, RAB3IP, RAPGEF4, RBM38, RCAN1, RFLNA, RHEBL1, RHOU, RIN3, RNF217, ROR1, RXRG, SAMD5, SAV1, SDK2, SEC14L5, SEMA6D, SFRP2, SH3BP5, SHF, SHQ1, SIMC1, SIX6, SLC1A6, SLC22A3, SLC25A27, SLC26A7, SLC26A9, SLC38A1, SLC41A2, SLC51A, SLIT2, SMC6, SMPD3, SNAPC2, SNCA, SORD, SPRY1, STEAP3, STK17A, STK32A, STX2, SULT1B1, SYN2, SYT2, TANC1, TAPBPL, TASP1, TBC1D4, TBC1D8, TCTN2, TDRD6, TENT5A, TENT5B, TEX14, TEX30, TFAP2B, TGFBR3, THEMIS2, THNSL2, TIMP4, TLE3, TLE6, TMEM120B, TMEM266, TNR, TRMT9B, TRPC3, TRPM6, UCK2, UGP2, UMPS, UNC80, UNCX, VWA2, VWA5A, WNT3, WNT4, WNT5A, WNT6, WNT9B, ZBTB18, ZC3H12C, ZC3H8, ZEB2, ZIC3, ZIC4, ZNF385D, ZNF536

Column: 41467_2022_33140_MOESM5_ESM.xlsx-322320_3_data_set_6842449_rh6lh-AST_PG_m12
Caption: segregation, we identified pathways that are differentially weighted in each microglia subtype using gene module**2**  Supplementary Data 2
Genes (247): AADAT, ABCA2, ABHD3, ACAA2, ACAD8, ACSL3, ADAM15, ADGRG1, ADM, ADPRM, AGA, AGRN, AGT, AKR1B10, ALCAM, ALDH3A2, AMFR, ANAPC7, ANGPTL1, ANGPTL2, ANKRD9, APC2, APOE, AQP4, ARL3, ARL6IP1, ARMC1, ARRB2, ASAH1, ASCC2, ATP1A4, B4GALNT4, BCAN, BGN, BHLHE41, BTBD17, BTD, C1QTNF5, C1orf198, CA14, CALR, CASTOR1, CCDC18, CCDC6, CCDC80, CCPG1, CCT6A, CD46, CD9, CEBPZOS, CGGBP1, CGRRF1, CHADL, CHD1L, CHPT1, CIMIP6, CKB, CLEC2L, CLINT1, CLU, COL1A2, COX16, CPE, CRABP2, CSAD, CST3, CST6, CTSH, CXCL14, CXCR4, CYB5D2, CYC1, CYP2J2, DAG1, DDIT4, DEGS1, DEK, DIPK1C, DNAJC10, DNAJC3, DNTTIP1, DPY19L2, EDNRB, EGLN3, ENPP5, EPHX1, ERICH2, EXO1, F3, FAAH, FABP5, FAF2, FAM81A, FZD4, G6PC3, GATB, GATM, GCLC, GJB6, GMPPA, GPBP1L1, GPC1, GPR37L1, GPRC5B, GSTM3, GSX2, GYG1, HACD3, HAUS8, HDX, HES1, HIPK3, HOXA7, HSD17B6, HSDL2, HSPA5, HTRA1, ID2, ID4, IFTAP, IGF1, IGF2BP3, IGFBP2, IL1R1, IL4R, INHBB, IQCE, IRX3, ITGAV, ITGB1, ITM2B, ITM2C, KLF13, KLHL6, KNDC1, LAMP2, LFNG, LGALS3, LMAN2, LPL, LRFN4, LUC7L3, MAGT1, MAP3K6, MARCKS, MCM9, MDFIC, METTL17, MLC1, MMP1, MORN1, MRPL17, MTMR8, MTRF1L, NCAPG2, NEK9, NLGN3, NRDE2, NT5DC3, NUB1, NUDT16, PAICS, PCDH8, PDIA6, PEF1, PKNOX2, PLAGL1, PLSCR4, PLXNB1, PLXNB3, PRDX6, PSMA6, PSMG4, PYGM, QTGAL, RCN2, RGCC, RPN2, RRBP1, S100A16, SALL1, SAT2, SCG3, SDC3, SEC11C, SELENOS, SERPINE2, SGCA, SH2D6, SHISA4, SLC12A4, SLC1A4, SLC25A24, SLC25A26, SLC2A1, SLC38A3, SLC6A1, SLCO3A1, SNF8, SON, SOX2, SPARC, SPARCL1, SRI, SRRM2, SSPN, STOM, SYNGR1, SYPL1, TACC3, TAPT1, TBC1D19, TBC1D22B, TBXAS1, TECR, TENT4B, TLCD1, TMCO1, TMEM132A, TMEM229A, TMEM47, TMEM61, TRAM1, TRAPPC3, TREM2, TSC22D1, TSHZ3, TST, TTYH1, TUBB2B, TVP23C, U2SURP, UAP1, UBXN2B, UNC93B1, URM1, VWA1, WDHD1, WDR45B, WDSUB1, WLS, ZFP36L1, ZNF385A, ZNF45, ZNF77, ZNHIT6, ZUP1

Column: 41467_2022_33140_MOESM5_ESM.xlsx-322320_3_data_set_6842449_rh6lh-AST_PG_m13
Caption: segregation, we identified pathways that are differentially weighted in each microglia subtype using gene module**2**  Supplementary Data 2
Genes (147): ABCA12, ABLIM1, ACER3, ADAM12, ADARB2, ADGRL4, ADORA1, ANXA1, ARL15, ARMH4, ARSJ, ATRNL1, ATXN1, BEGAIN, BMP6, BRINP2, CALCRL, CBFB, CCDC136, CCN4, CD28, CDH18, CDH19, CDYL2, CEP350, COL27A1, COQ2, CTNNA1, CTTNBP2, DAGLA, DLGAP2, DNAH5, DNAJC6, E2F3, EPHA6, EYA2, FAS, FBLN5, FHIP1A, FLNB, FMN1, FRMD6, GALNT10, GBF1, GCA, GFRA1, GLI1, GMPR, GNAL, GNG2, GPAT3, GRK3, GRM5, GUCY1A2, HACL1, HEPH, HEY2, HIF1A, HMCN1, HOXB3, HTATIP2, IFIT5, IL1RAPL1, IQCJ-SCHIP1, ITPRID2, JAM2, KCND2, KCNG3, KCNJ16, KCNK1, KCNQ1, KCTD8, KIF26B, KIFC3, KIRREL3, KIZ, LANCL3, LAYN, LDB2, LMO7, LOXL2, LTBP2, MACROH2A2, MAPK10, MARK1, MCM10, MCTP1, MDGA2, ME1, MECOM, MEOX2, MSRB3, MTMR3, MYO16, MYO18B, MYO5C, MYO9B, NDNF, NETO2, NFASC, NQO1, NTNG1, PAK3, PARP8, PDZRN4, PIP5K1B, PLCB4, PLCXD3, PLOD2, PLXDC2, PPP2R5A, PRICKLE2, PTCH2, PTGER4, RAB38, RALGPS2, RASD2, RGS2, RNF220, SCRT2, SHROOM3, SKAP2, SLC16A12, SLC1A5, SLC24A4, SLC27A6, SLC39A12, SLC6A9, SLC7A10, SLC8A1, SLCO1B1, SND1, ST8SIA5, SYT16, TENM4, TIAM1, TMCO5A, TMEM163, TRIO, TYRP1, UBASH3B, UCMA, UFL1, USP46, USP48, UTS2B, ZNF804B

Column: 41467_2022_33140_MOESM5_ESM.xlsx-322320_3_data_set_6842449_rh6lh-AST_PG_m14
Caption: segregation, we identified pathways that are differentially weighted in each microglia subtype using gene module**2**  Supplementary Data 2
Genes (141): ABCG1, ADAM22, AGTPBP1, ANK3, ANKIB1, ANLN, APLP1, ARHGEF10, ARHGEF2, ATG4C, ATP11A, ATP8A1, C10orf90, C4BPA, CA2, CAVIN4, CDC42EP1, CDH7, CDH8, CDK19, CDK6, CEP170, CLDND1, CNTN2, COLGALT2, CREB5, CRYAB, DBF4, DCBLD2, DEPTOR, DLG1, DOCK10, DOCK9, DSCAML1, EDIL3, ELL2, ELMO1, ELOVL7, ENPP2, ERMN, EXOC6B, FA2H, FAM107B, FAM13C, FCHO1, FMO3, FRMD4B, FRYL, GAB1, GARNL3, GNAI1, GOLGA7, GPR37, HECW2, IL1RAP, JAM3, KIF13B, KIF6, LAP3, LITAF, LPGAT1, MAG, MAL, MAN2A1, MAP4K5, MBP, MOBP, MOG, MSANTD3-TMEFF1, MTHFD1L, MTURN, MUSK, MYO1D, MYRF, NEDD4, NKAIN2, NKX6-2, OCA2, OPALIN, PCBP4, PDE1C, PDGFA, PHLDB2, PIGH, PIP4K2A, PLCL1, PLEKHB1, PLEKHH1, PLP1, PMP22, PPM1E, PPP1R14A, PPP1R16B, PPP1R21, PRMT8, PRRG1, PRSS23, PTPRK, QDPR, RAPGEF5, RASGRF2, RASGRP3, RNASE1, SAMD12, SECISBP2L, SEMA3E, SEPTIN4, SERINC5, SH3GL3, SH3TC2, SHROOM4, SIDT2, SLAIN1, SLC12A2, SLC24A2, SLC44A1, SLC5A11, SLCO1A2, SNX30, SPART, SPOCK3, ST18, ST3GAL6, ST6GALNAC3, SYNJ2, TACC1, TF, TMEFF2, TMEM144, TMEM98, TRIM59, TTLL11, TTLL7, UGT8, USP31, UST, WNK1, WSB1, YPEL2, ZDHHC20, ZFYVE16

Column: 41467_2022_33140_MOESM5_ESM.xlsx-322320_3_data_set_6842449_rh6lh-AST_PG_m15
Caption: segregation, we identified pathways that are differentially weighted in each microglia subtype using gene module**2**  Supplementary Data 2
Genes (113): AK5, ANKRD1, ANKRD55, ARK2C, ASB2, ASIC2, ATP6V1E1, ATXN7L2, BICDL1, BMERB1, CA10, CCDC34, CCDC85A, CDH9, CEP126, CEP57L1, CHRM2, CLVS1, CNTN6, CNTNAP2, DPP10, ELAVL4, EPHA3, ERC2, FAP, FEM1C, GABRB2, GABRB3, GAD2, GALNT13, GANAB, GNB5, GPR135, GRIK1, GRIN2A, GRIP1, GRM7, GRM8, HCN1, HECW1, IFIT1, IGSF9B, IRX2, KCNAB2, KCNB2, KCNH1, KCNMA1, KCNQ3, KCNQ5, KCTD16, KHDRBS2, KHDRBS3, KIF20B, LAS1L, LHFPL3, LRFN2, LRRC7, METTL5, MMP24, MON1A, MRPL39, MRPS22, NECTIN2, NETO1, NKAPD1, NRG1, NXPH1, OSBPL10, OSCP1, PAK5, PARPBP, PCNX2, PDE2A, PDGFRA, PEA15, PEX6, PGM2L1, PHKG2, PIP5K1A, POLR3A, PPFIA2, PTPRH, PTPRN2, PTPRR, RASGEF1C, RBFOX1, RBKS, RCAN3, REL, RIMS2, RNF207, SCARF2, SCN3B, SCN8A, SGCZ, SGK1, SH3PXD2A, SLC35B2, SLC35F3, SLIT3, SORBS2, SRRM3, SRRM4, STARD3, SYTL3, TMEM132D, TOX4, TSC1, TXNDC12, UQCC5, VSTM5, VWC2L, ZC3HAV1

Column: 41467_2022_33140_MOESM5_ESM.xlsx-322320_3_data_set_6842449_rh6lh-AST_PG_m16
Caption: segregation, we identified pathways that are differentially weighted in each microglia subtype using gene module**2**  Supplementary Data 2
Genes (98): ABCA3, ABLIM2, ACAD10, ACSL5, ADAM17, ADAMTSL3, ADCY5, AGPAT4, AIP, AKT2, ARFGEF3, ARL6IP6, ATF6, CACNA1G, CACNA2D4, CAVIN1, CBR4, CFAP100, CFAP57, CHMP3, COG1, CORO2A, CUBN, CXCL17, DCAKD, DNMBP, DPH3, DYNLRB2, EPYC, ERICH3, ERP44, EXD3, FBF1, FBXO22, FCGRT, FSAF1, INHBA, JMY, JUP, LAMB2, LIPF, LMNA, LRSAM1, LTA4H, MIS18BP1, MKS1, MTHFSD, MVP, NAA60, NFX1, NKAPL, NMRAL1, NSMCE1, NUP88, OTC, P3H3, PDE4A, PFKFB4, PIGK, PKNOX1, PM20D1, PMS2, POLR2F, POLR3C, POLRMT, PPM1J, QSOX1, RASIP1, RBP7, RENBP, RGL3, RNASE4, RPAP1, SCNN1B, SHMT2, SLC8A3, SMC3, SNX1, STUB1, SULF2, TAF3, TAF8, TASOR2, TBCEL, THSD7B, TLE2, TMCO2, TNFRSF1A, TRIB1, TTN, UBXN8, UGCG, VAPB, YME1L1, ZCWPW2, ZKSCAN3, ZNF425, ZNF821

Column: 41467_2022_33140_MOESM5_ESM.xlsx-322320_3_data_set_6842449_rh6lh-AST_PG_m17
Caption: segregation, we identified pathways that are differentially weighted in each microglia subtype using gene module**2**  Supplementary Data 2
Genes (35): ALKBH2, ARHGAP33, ASIC4, C2orf76, CCBE1, CNTN5, CPM, CSF1, CYP4V2, ELAPOR2, ENPEP, FAM149A, GARIN4, GPR137C, GRIN2B, HTR7, IMMP2L, ITK, JPH3, LAMA5, LDAH, MACROD2, PECAM1, PFKFB2, PODN, SLC2A13, SNTG1, ST6GALNAC5, TENM1, TMEM278, TP63, TRAPPC6B, UBL3, WDFY2, ZNF667
